Paper: PMC10303797
Gene lists read by software from the paper's tables and supplementary files (Rummagene). Names were converted to human gene symbols, whatever the organism studied; row order is not kept.

Column: 12974_2023_2827_MOESM6_ESM.xlsx-CellChat_Network_Combined-pathway_name
Caption: A total of 3,221 interactions contributing to 71 network pathways were inferred (Additional file **6**)  Additional file 6: Table S5. containing CellChat network predictions for combined, HC, and CSD
Genes (40): AGRN, APP, CD52, CD86, CDH5, CHDH, CRYGC, ENTPD1, ERBB2, ESAM, F11R, FN1, GRN, IGF1, L1CAM, LIFR, MAG, MIF, MPZ, NAMPT, NCAM1, NPY, OCLN, PECAM1, PROS1, PSAP, PTN, PTPRC, PTPRM, RNASE2, SEMA3B, SEMA3F, SPP1, THBS1, THY1, TNF, TNFSF12, VEGFA, VSIR, VTN

Column: 12974_2023_2827_MOESM6_ESM.xlsx-CellChat_Network_HC-pathway_name
Caption: A total of 3,221 interactions contributing to 71 network pathways were inferred (Additional file **6**)  Additional file 6: Table S5. containing CellChat network predictions for combined, HC, and CSD
Genes (38): AGRN, APP, CD52, CD86, CDH5, CHDH, CRYGC, ENTPD1, ERBB2, ESAM, F11R, FN1, GRN, IGF1, L1CAM, LCK, LIFR, MIF, MPZ, NAMPT, NCAM1, NPY, OCLN, PECAM1, PROS1, PSAP, PTN, PTPRC, PTPRM, RNASE2, SPP1, THBS1, THY1, TNF, TNFSF12, VEGFA, VSIR, VTN

Column: 12974_2023_2827_MOESM6_ESM.xlsx-CellChat_Network_CSD-pathway_name
Caption: A total of 3,221 interactions contributing to 71 network pathways were inferred (Additional file **6**)  Additional file 6: Table S5. containing CellChat network predictions for combined, HC, and CSD
Genes (43): AGRN, APP, CD52, CD86, CDH5, CHDH, CRYGC, EGF, ENTPD1, ERBB2, ESAM, F11R, FASLG, FN1, GRN, IGF1, L1CAM, LIFR, MAG, MIF, MPZ, NAMPT, NCAM1, NPY, OCLN, PECAM1, PROS1, PSAP, PTN, PTPRC, PTPRM, RNASE2, SEMA3B, SEMA3F, SPP1, THBS1, THY1, TNF, TNFSF10, TNFSF12, VEGFA, VSIR, VTN
